Paper: PMC5761213
Source: Rummagene, which extracts columns of genes from supplementary tables. Genes are given as human symbols even where the study used another organism, and not in the table's order.

Column: main.nxml--Isoform
Caption: values obtained by cocktail-probe and single-probe approaches were in good agreement. As shown in **Table 2**  Summary of IC50 values of inhibitors for six human cytochrome P450 enzymes in pooled human liver microsomesSingleCYP1A2CYP2C8CYP2C9CYP2C19CYP2D6CYP3A4
Genes (6): CYP3A4 CYP1A2 CYP2C9 CYP2D6 CYP2C8 CYP2C19
